Paper: PMC12422490
Gene lists read by software from the paper's tables and supplementary files (Rummagene). Names were converted to human gene symbols, whatever the organism studied; row order is not kept.

Column: pone.0331325.s002.xlsx-AGE_HSvsControl_1h-Symbol
Genes (70): AAK1, ANXA11, APLP2, ARPC4, ATP1B3, ATP5ME, ATP5MG, ATP5PF, CD81, CDC27, CLIP1, COL4A2, COL6A1, CTDNEP1, CTSD, EEF2, EIF2S2, FAM32A, FKBP10, FKBP1A, FUBP1, GABARAPL1, GDF15, GRN, H2AZ1, HINT1, HSP90AA1, IFITM3, KHSRP, LRRFIP1, MGAT1, MRPL20, MT1E, MXRA8, NPM1, PBX1, PEBP1, PLK2, PPIB, PTGR1, PTMA, RPL13A, RPL14, RPL21, RPL26, RPL31, RPL32, RPL34, RPL35, RPL36AL, RPL4, RPL5, RPL6, RPS12, RPS24, RPS29, RPS3A, RPS7, RRM1, S100A13, S100A6, SH3KBP1, SLIRP, THY1, TIMP1, TMA16, TMED10, TMSB4X, TXN, UQCRB

Column: pone.0331325.s002.xlsx-AGE_HSvsControl_4h-Symbol
Genes (21): AHNAK, CUX1, DDX5, DEGS1, LPP, LRP1, LUC7L3, MT-CO1, MT-CO3, PHLDA2, PLAU, PPIB, RAI14, RIPOR3, RPL23A, RSL1D1, SLC16A6, TFRC, TNRC6B, VEGFA, ZBTB20

Column: pone.0331325.s002.xlsx-HSvsControl_1h-Symbol
Genes (37): ABL2, AMOTL2, ARL4A, ARRDC3, CCDC71L, CCN1, CCN2, DDIT4, DUSP6, EDN1, EGR1, GADD45A, GDNF, ID2, ID3, IER3, INHBA, JUN, KLF5, KLF6, MCL1, NFKBIA, PCF11, PLK2, PPP1R15A, PTGER4, RBBP6, RGS2, RND3, SNAI2, SRF, TSC22D1, TXNIP, ZFP36L1, ZFP36L2, ZNF281, ZNF503

Column: pone.0331325.s002.xlsx-HSvsControl_4h-Symbol
Genes (358): ABCA1, ABHD17C, ABHD2, ABL2, ACSL4, ACTG1, ACTN1, ACTN4, ADAM19, ADAMTS1, AHR, AJUBA, AKR1C1, AKT2, ALKAL2, ALPK2, AMIGO2, AMMECR1L, AMOTL2, ANKLE2, ANKRD28, ANKRD50, ARF4, ARHGAP18, ARHGDIA, ARHGEF28, ASAP1, ASPM, ATF3, ATG14, ATP13A3, ATP2A2, ATP2B1, ATXN1, AVPI1, BAMBI, BASP1, BAZ2B, BDKRB1, BDKRB2, BICD1, BPTF, BTBD8, BTG1, BZW1, C11orf68, C11orf96, CAV1, CAV2, CCDC186, CCN1, CCN2, CCND1, CD44, CDC42EP3, CDCP1, CDH6, CDK17, CDK6, CEBPD, CENPE, CENPF, CEP126, CEP290, CEP350, CFTR, CHML, CHST3, CKAP5, CMTM6, COL3A1, COL6A1, CRIM1, CSGALNACT2, CSPP1, DAB2, DAPK3, DCBLD2, DCN, DDAH1, DDIT4, DDX17, DDX21, DDX5, DENND1B, DKK2, DLC1, DNAJA1, DUSP14, DUSP6, EDN1, EGFR, EGR1, EHD1, EIF4A3, ELL2, ELP4, EMP1, ERRFI1, ETS2, ETV1, EXO1, EXOC5, F3, FAM107B, FAM117B, FAM13A, FAM89A, FAT4, FERMT2, FHL2, FIBIN, FKBP1A, FOXF2, FOXN3, FRMD6, FRMD8, FRY, FSCN1, FST, FZD6, GABARAPL1, GADD45B, GBP1, GCC2, GCLC, GJA1, GLIS3, GLS, GNA11, GPR20, GPRC5A, GSR, HDAC5, HERC4, HIVEP1, HK2, HMGA2, HMGB2, HRH1, HSPB1, IER3, IFI16, IFI44, IGF2BP2, IGFBP3, IL24, IMP3, INHBB, IRAG1, IRF1, IRF2BP2, IRF2BPL, IRGQ, IRS1, ISCU, ISG15, ITGA5, ITGA8, ITPRIPL2, JUN, KANSL3, KCTD9, KDSR, KIAA1217, KLF13, KLF5, KLF6, KLF7, KLF9, KRTAP1-5, LACTB, LATS2, LDLR, LEF1, LIMA1, LMO4, LMO7, LRRC59, LURAP1L, LUZP1, MAFF, MAFK, MAGOH, MAP2K3, MAPKAPK2, MBNL1, MCL1, MDM2, MEF2A, MEIS2, MFHAS1, MGAT5, MINPP1, MITD1, MKNK2, MMD, MRPS16, MT-CO1, MT-CO3, MT-ND4, MT-ND4L, MYO10, MYO1B, NABP1, NAPEPLD, NDST1, NEDD4, NEK2, NEXN, NIBAN2, NKAPD1, NNMT, NQO1, NR2F1, NUCKS1, OPN3, OXSR1, OXTR, PAG1, PCID2, PDE4B, PDGFC, PDLIM5, PDZRN3, PEG10, PHACTR2, PHF14, PHF21A, PHIP, PHLDA2, PIEZO2, PITX1, PLAU, PLAUR, PLIN2, PLPP1, PLPP3, PLPPR4, PLXNA3, PMP22, PNRC1, PPA2, PRKAR2A, PRKAR2B, PROCR, PRPS1, PTBP1, PTGR1, PTMA, PTPN13, PVR, PXDC1, PXN, RAI14, RANGAP1, RAPGEF1, RBM43, RBMS1, RCAN1, RCOR3, REV3L, RFC1, RFLNB, RFTN1, RHOB, RHOBTB3, RIN2, RIPOR3, RND3, RNF145, RNF152, RPL23, RPL23A, RPN2, RPS6KA5, RXRA, SAMD4A, SDC4, SERPINE1, SFPQ, SGIP1, SH2D4A, SH3BP4, SIPA1L1, SKIL, SLC14A1, SLC16A6, SLC38A1, SLC38A2, SLC43A2, SLC7A11, SLITRK6, SMAD3, SMIM14, SMURF2, SOCS3, SOX4, SPON2, SPRY1, SPSB1, ST3GAL1, ST3GAL5, STAMBPL1, STC1, STIP1, STOX2, SYNC, SYNE2, SYNJ2, SYNPO, TAF13, TCF21, TCF4, TES, TFAP2C, TGFB2, TGFBI, THBS1, THRAP3, TIMP3, TMEM158, TMEM35A, TMEM47, TMEM52B, TMEM59, TMT1A, TNFAIP1, TNFRSF12A, TNRC6B, TOP2A, TPM1, TRIM11, TSC22D1, TSPAN12, TTC3, TXN, TXNRD1, UBASH3B, UBE2J2, UFL1, UGCG, UTP18, VEGFA, VMP1, VPS13C, WNT5A, WNT5B, WNT9A, WWC2, WWC3, ZBTB21, ZBTB38, ZC3H7B, ZFAND5, ZNF804A, ZNF827, ZYX
